Paper: PMC8477535 (part 2 of 25)
Gene lists read by software from the paper's tables and supplementary files (Rummagene). Names were converted to human gene symbols, whatever the organism studied; row order is not kept.

Column: 12943_2021_1419_MOESM19_ESM.xlsx-C6_MP-1-Unnamed_0; 12943_2021_1419_MOESM19_ESM.xlsx-C6_MP-1-Gene
Caption: (Fig. S6A-B, Table S16). Despite complete clinical clearance, general decreases in inflammatory mediators (Tables S17-S**18**)  Additional file 19: Table S18
Genes (335): ACTB, ADA2, ADAM15, ADAMTSL4, ADAR, ADGRE5, AHNAK, ALOX5, ANPEP, ANXA1, ANXA11, ANXA2, ANXA4, ANXA5, AP1B1, AP1S2, AP2A2, AP2M1, ARHGAP18, ARHGAP30, ARHGDIA, ARHGDIB, ARL4C, ARL6IP1, ARPC3, ATF3, ATP5F1E, ATP5MC2, ATP5ME, ATP5MJ, ATP5MK, B2M, BAG3, BLVRA, BRI3, BST2, C12orf57, C19orf33, C1QB, C1QC, C2, CALM1, CAP1, CAPN2, CAPNS1, CAST, CAV1, CAVIN3, CCDC85B, CCDC88A, CCL18, CCL2, CCL3, CCL4, CD163, CD37, CD44, CD83, CDKN1A, CEBPD, CFL1, CIAO2A, CIMAP1B, CLIC1, CLTC, COMT, COX5B, CREG1, CST3, CSTB, CTSB, CTSD, CTSZ, CXCL14, CYRIB, DCN, DDIT3, DEK, DENND4C, DMKN, DNAJB1, DRAP1, DSC3, DSG1, DSP, DUSP1, EEF1A1, EEF1B2, EEF1G, EFHD2, EHD4, EIF1, EIF2AK4, ELOB, EMP1, EMP3, ENO1, EPSTI1, FCGR3A, FGL2, FILIP1L, FKBP15, FLNA, FOS, FPR3, FTH1, FXYD3, GADD45B, GADD45GIP1, GAPDH, GAS7, GBP1, GDF15, GLIPR2, GLUL, GNAI2, GNAS, GNB2, GNG5, GPSM3, GRB2, GRK3, GRN, GSN, GSTO1, GUK1, HBEGF, HLA-A, HLA-B, HLA-C, HLA-DQA1, HLA-DQA2, HLA-DQB1, HLA-DRB5, HLA-E, HOPX, HPCAL1, HSP90AA1, HSP90AB1, HSPA1A, HSPA1B, HSPA6, HSPB1, HSPD1, HSPH1, IER2, IER3, IER5, IFI27, IFI27L2, IFI35, IFI44L, IFI6, IFIT3, IFITM2, IFITM3, INTS6, IQGAP1, IRF7, ISG15, ITM2B, JUN, JUNB, KLF2, KLF6, KRT1, KRT10, KRT14, KRT15, KRT2, KRT5, KRTDAP, LAP3, LAPTM5, LCP1, LGALS1, LGALS3BP, LGALS7, LGALS7B, LGALS9, LHFPL2, LMNA, LRP1, LRRFIP1, LY6D, LY6E, LYVE1, MAFB, MARCO, MCUB, ME1, MGLL, MORF4L1, MPP1, MS4A6A, MS4A7, MSN, MTCH1, MVP, MX1, MX2, MYH9, MYL12A, MYL6, MYO1G, MYO5A, NAAA, NCKAP1L, NDFIP1, NDUFA1, NDUFA3, NDUFB1, NIBAN2, NICOL1, NPC2, NR4A1, NR4A2, NR4A3, OAS1, OAS2, OGDH, PAK2, PARP12, PARP14, PARP9, PARVB, PDK4, PECAM1, PERP, PFKP, PFN1, PHACTR1, PHPT1, PKM, PLAUR, PLD3, PLEC, PLEKHO2, PLTP, PNRC1, POMP, PPP1R10, PPP1R15A, PPP6R1, PRDX2, PRELID1, PSMA1, PSMB9, PSME1, PSME2, RAB31, RAB7A, RAC1, RACK1, RBM17, RBPJ, RBX1, RGS19, RHOA, RNASEK, RNASET2, RNF130, RNF213, RNH1, ROMO1, RSAD2, RSRP1, S100A10, S100A11, S100A14, S100A16, S100A2, S100A4, S100A6, SAMD9L, SAMHD1, SAT1, SELENOP, SEPTIN11, SERPINB5, SERPING1, SFN, SH3BGRL3, SH3BP2, SHISA5, SIGLEC1, SLC31A2, SLC40A1, SLC7A8, SLFN5, SLIRP, SNX9, SPARC, SPI1, SPRED1, STARD8, STAT1, STAT3, STMN1, SUMO3, TAGLN2, TAPBP, TCIRG1, TGFB1, THEMIS2, TLE5, TLN1, TMEM160, TMEM258, TMSB10, TNFSF13B, TOB1, TPM3, TPM4, TPT1, TRIM14, TSC22D3, TTC7A, TUBB6, TXNIP, TYMP, UBA52, UBC, UBE2L6, UCP2, UQCC5, UQCR10, VAT1, VIM, WASF2, WIPF1, XAF1, YBX1, ZC3H12A, ZFP36L2

Column: 12943_2021_1419_MOESM19_ESM.xlsx-C7_TC-2-Unnamed_0; 12943_2021_1419_MOESM19_ESM.xlsx-C7_TC-2-Gene
Caption: (Fig. S6A-B, Table S16). Despite complete clinical clearance, general decreases in inflammatory mediators (Tables S17-S**18**)  Additional file 19: Table S18
Genes (203): ACTB, AGPAT2, AHI1, AHNAK, ALDH2, ALDH3A1, ANXA11, APOE, AQP3, AREG, ARF1, ARHGAP24, ARHGDIB, ARL6IP1, ATF3, ATP5F1A, ATP5F1E, ATP6V0E1, BASP1, BBLN, BCAM, BRD2, C19orf33, CA12, CA2, CALD1, CALM3, CALML3, CAP1, CAV1, CAVIN1, CBR1, CCR6, CD2, CD3E, CD59, CD82, CDC42, CDKN1A, CKB, CLCA2, CLIC1, COL17A1, CORO1A, CPM, CRYAB, CSNK2B, CSTA, CXADR, CXCL13, CXCL14, CXCR3, DAPL1, DMKN, DNAJB1, DOCK8, DPP7, DSC3, DSG1, DSP, DST, EBI3, EDF1, EEF1G, EFEMP1, EFNA1, EGFR, EIF4EBP3, EMB, ENO1, EPSTI1, FAM114A1, FGFBP1, FLNA, FNBP1, FOS, FRMD4B, FXYD2, FXYD3, FXYD5, GADD45B, GADD45GIP1, GIMAP4, GIMAP7, GPNMB, GSTP1, GZMM, HACD1, HES1, HLA-A, HLA-B, HLA-C, HOPX, HSP90AA1, HSPA1A, HSPA1B, HSPA2, HSPA4L, HSPB1, HSPH1, IER3, IFI44L, IFITM1, IRF6, ISG15, ISG20, ITM2A, ITM2B, JUN, JUP, KIR3DL2, KLF4, KLF5, KRT1, KRT10, KRT14, KRT15, KRT2, KRT5, KRTDAP, LAT, LCP2, LGALS1, LGALS7, LGALS7B, LGALS9, LMNA, LSM2, LTB, LY6D, MBP, MIIP, MRPL41, MX1, MYL12A, MYL12B, NDUFV2, NR4A1, NR4A2, NSG1, NUPR1, PARK7, PARVB, PDE4D, PERP, PFN1, PGM2L1, PHGDH, PLTP, POSTN, PPM1G, PPP1R15A, PRELID1, PSMC5, PSME1, PTPRC, RAC2, RBFOX2, RGS14, RHOG, RND3, RPN2, S100A14, S100A16, S100A2, S100A4, SEC11C, SEPTIN6, SERPINB5, SERPINH1, SFN, SFXN1, SH2D2A, SLC38A2, SMARCA2, SMC2, SMS, SOX15, SPOCK2, SREK1IP1, SRGN, SRI, STAT4, STK17B, SURF4, SYT8, TAGLN2, TBX3, TFAP2C, TMSB4X, TNFRSF18, TNFRSF1B, TNFRSF4, TP53AIP1, TPM3, TPPP3, TPT1, TRIM29, TRIP6, TSPAN2, UCP2, VIM, XAF1

Column: 12943_2021_1419_MOESM19_ESM.xlsx-C8_MFB-1-Unnamed_0; 12943_2021_1419_MOESM19_ESM.xlsx-C8_MFB-1-Gene
Caption: (Fig. S6A-B, Table S16). Despite complete clinical clearance, general decreases in inflammatory mediators (Tables S17-S**18**)  Additional file 19: Table S18
Genes (458): A2M, ACAA1, ACADVL, ACAP2, ACTA2, ACTB, ACTC1, ACTG2, ACTN1, ADAMTS1, ADAR, ADIRF, ADISSP, AEBP1, AK3, ALDH1B1, ANP32B, ANXA1, ANXA11, ANXA2, ANXA5, ANXA6, AQP1, AQP3, ARF5, ARHGAP10, ARHGDIB, ARL2, ARL6IP1, ARL6IP4, ARPC3, ATF3, ATP5F1D, ATP5F1E, ATP5ME, ATP5MF, ATP5MJ, ATP5MK, AURKAIP1, AXL, B2M, BAG1, BGN, BRD2, BSG, BST2, C12orf75, C1QBP, C1QTNF1, C1R, C1S, C1orf122, C5orf24, CALD1, CALM3, CALR, CALU, CAMK1, CAP2, CAPN2, CAPNS1, CAVIN3, CCDC3, CCDC85B, CCL2, CCN1, CCN5, CCNL1, CD151, CD63, CD81, CD99, CDKN1A, CFL1, CHCHD10, CHLSN, CHRAC1, CIMAP1B, CISD3, CKB, CKS2, CLU, CNN1, CNN3, COL12A1, COL14A1, COL15A1, COL17A1, COL18A1, COL3A1, COL4A1, COL4A2, COL5A2, COL6A1, COL6A2, COMMD6, COMT, COX17, COX20, COX5B, COX6C, COX7A1, COX7B, COX7C, COXFA4, CPE, CRIP1, CRIP2, CRTAP, CSNK2B, CSRNP1, CSRP1, CST3, CTSB, CXCL12, CXCL14, CXCL2, CYB5R3, CYC1, CYCS, CYSTM1, DDIT4, DEK, DEPP1, DESI2, DKK3, DMKN, DNAJA1, DNAJB1, DNAJB4, DNAJC8, DPP7, DSC3, DSG1, DSP, DSTN, DYNLRB1, DYNLT1, ECRG4, EEF1B2, EEF1G, EFEMP2, EFHD1, EIF2AK2, EIF4A3, ELOB, EMD, EMP3, EPAS1, EPSTI1, FAAP20, FBLIM1, FBN1, FBXW5, FHL1, FKBP4, FKBP9, FLNA, FMOD, FN1, FOSB, FSTL1, FTH1, FXYD3, GADD45B, GADD45GIP1, GAMT, GAPDH, GBP1, GBP2, GDI2, GEM, GLA, GLDN, GNB2, GNG11, GPI, GTF3A, GTF3C6, GUK1, H1-0, H4C3, HACD1, HAGH, HCFC1R1, HERC6, HEY2, HLA-A, HLA-B, HLA-C, HMG20B, HMGN1, HSP90AA1, HSP90AB1, HSPA1A, HSPA1B, HSPB1, HSPB6, HSPD1, HSPE1, HSPG2, HSPH1, HYI, IAH1, ID4, IER2, IER3, IER5, IFI27, IFI27L2, IFI44L, IFI6, IFIT1, IFIT3, IFITM1, IFITM3, IGFBP4, IGFBP6, IGFBP7, ILK, INAFM1, IRF1, ISG15, ITGA3, ITGB1, ITGB1BP1, ITM2B, ITM2C, JAK1, JUN, JUNB, KDELR2, KLF10, KLF2, KLF5, KRT1, KRT10, KRT14, KRT15, KRT2, KRT5, KRTDAP, LAMA5, LAMB2, LAMC1, LAP3, LGALS1, LGALS3BP, LGALS7, LGALS7B, LMOD1, LPP, LRIF1, LTBP1, LY6D, LY6E, MAF1, MAFB, MAFF, MAP1LC3A, MAP1LC3B, MAP3K20, MEF2C, METTL9, MFAP4, MFGE8, MGLL, MGP, MICAL2, MPG, MRGPRF, MT1E, MT1M, MT2A, MTCH1, MTLN, MX1, MXRA8, MYH9, MYL12A, MYL6, MYL9, MYLK, MYO1B, MZT2B, NAA38, NAXE, NCOR1, NDFIP1, NDUFA1, NDUFA11, NDUFA3, NDUFB1, NDUFB2, NDUFB7, NDUFC1, NEXN, NIPSNAP2, NME4, NNMT, NOTCH3, NR4A1, NR4A2, NT5C, NT5E, NUCB1, OST4, P2RX1, P4HB, PARM1, PARP14, PARP9, PCBP2, PCOLCE, PDGFRB, PDIA3, PDLIM1, PDLIM7, PERP, PET100, PFN1, PGLS, PITHD1, PKIG, PLAC9, PLAU, PLPP1, PLS3, PLSCR1, PNPLA2, PNRC1, POLDIP2, POLR2L, PPIB, PPIC, PPM1G, PPP1R10, PPP1R14A, PPP1R15A, PPP3CC, PRDX4, PRELID1, PRELP, PRSS23, PSMB1, PSMB6, PSMC1, PSMC3, PSMC4, PSME1, PSME2, RAB5IF, RAB6B, RANBP1, RASL12, RBM17, RBPMS2, RCN1, RDH14, REM1, RGS16, RGS5, RHOB, RNASEK, RNF130, RNF181, ROMO1, RRAGA, RSRP1, RSU1, RTL8C, S100A14, S100A2, S100A4, S100A6, SAMM50, SBSPON, SCARB2, SDC2, SDHD, SEC61G, SEC62, SELENOM, SELENOS, SELENOW, SEM1, SEPTIN4, SERF2, SERPINF1, SERPING1, SFN, SH3GLB1, SHARPIN, SHISA5, SLC29A1, SLC2A3, SLFN5, SLIRP, SLIT3, SLX9, SMARCB1, SMOC2, SORT1, SP100, SPARC, SPARCL1, SPATS2L, SRSF5, STAT1, SULF1, SURF1, SUSD2, SYNGR2, TAGLN, TAGLN2, TCEAL4, TGFB1I1, TGFBI, THY1, TIMM8B, TIMP1, TIMP3, TMA7, TMEM147, TMEM160, TMEM258, TMEM47, TMSB10, TMSB4X, TNC, TNFRSF12A, TOMM7, TPI1, TPM1, TPM2, TPM4, TSPAN3, TYMP, UBE2D2, UBE2J1, UBE2J2, UBL5, UQCR10, UQCRC1, UQCRFS1, UQCRQ, URM1, VCL, VTI1B, WASHC1, WFDC1, XAF1, XBP1, YBX1, YWHAB, ZFP36L1, ZNF331, ZNF580

Column: 12943_2021_1419_MOESM19_ESM.xlsx-C9_KC-1-Unnamed_0; 12943_2021_1419_MOESM19_ESM.xlsx-C9_KC-1-Gene
Caption: (Fig. S6A-B, Table S16). Despite complete clinical clearance, general decreases in inflammatory mediators (Tables S17-S**18**)  Additional file 19: Table S18
Genes (241): ACAP1, ADRB2, ALDH2, ALDH3A1, ALDH3A2, ALOX5AP, ANXA11, ANXA6, ANXA8L1, APOE, AQP3, ARHGDIB, ARL4D, ARL6IP1, ATP1B3, BAIAP2, BATF, BTF3, C19orf33, CALML3, CBR1, CCL27, CCND1, CD2, CD37, CD3D, CD3E, CD3G, CD48, CD52, CD74, CDKN1A, CERCAM, CLCA2, CLDN1, CLU, COL17A1, CORO1A, CPNE3, CST7, CSTA, CTNND1, CXADR, CXCL13, CXCL14, CXCR4, CYBA, CYTIP, DEGS1, DMKN, DNAJA1, DNAJB1, DSC1, DSC3, DSG1, DSP, DYNLL1, EEF1A1, EEF1B2, EEF1G, EEF2, EIF3A, EIF3E, EIF3M, EMB, EMP2, EMP3, EPHB6, EPSTI1, FAP, FBXW7, FGFBP1, FOS, FOSB, FSTL1, FXYD3, FXYD5, FYB1, GIMAP4, GIMAP7, GJA1, GMFG, GPNMB, GPSM3, GSTP1, GTF3A, GYPC, GZMA, HCLS1, HCST, HEXIM1, HLA-B, HLA-C, HLA-DRB5, HOPX, HSP90AA1, HSP90AB1, HSPA1A, HSPA1B, HSPA5, HSPA8, HSPB1, HSPH1, ID3, IER2, IER3, IFI35, IFI44L, IFI6, IFITM1, IFITM2, IFITM3, IFRD1, IGFBP6, IL16, IL18, IL20RB, IL32, IL7R, INTS6, IRF6, ISG15, ITPR2, JUN, JUNB, JUP, KLF10, KLF5, KLK11, KRT1, KRT10, KRT14, KRT15, KRT2, KRT5, KRTDAP, LAD1, LAPTM5, LAT, LCK, LCP1, LDLRAD4, LGALS1, LGALS3, LGALS7, LGALS7B, LIMD2, LTB, LY6D, LY6E, LYPD3, MAFB, MEDAG, MFSD2A, MT2A, MYC, MYO1F, NACA, NCKAP1L, NFATC2, NFE2L2, NINJ1, NME2, NSG1, PABPC1, PDK4, PERP, PGM2L1, PKP1, PLA2G2A, PLK2, PMAIP1, PPIA, PPP1R10, PPP1R15A, PRG4, PSAT1, PTPRC, PTPRCAP, PTPRZ1, PYCARD, RAB32, RAC2, RGCC, RNASEK, RSRP1, S100A14, S100A16, S100A2, S100A4, S100A6, S100A8, S100A9, SAMD9L, SAMHD1, SASH3, SBSN, SEPTIN6, SERBP1, SERPINB5, SFN, SH3KBP1, SKAP1, SLC25A5, SLC25A6, SLC38A2, SLC39A6, SOX15, SPINT2, SPOCK2, SRGN, STEAP4, STK4, SYT8, TACC1, TBC1D10C, TFAP2A, TFAP2C, THEM4, THEM5, TMEM160, TMEM45A, TMSB10, TMSB4X, TNFRSF19, TNFRSF4, TNXB, TP63, TPPP3, TRAF5, TRIM29, TSC22D3, TYMP, UBB, UCP2, VIM, ZAP70, ZC3H12A, ZFP36L1, ZNF385A, ZNF706

Column: 12943_2021_1419_MOESM19_ESM.xlsx-C10_KC-2-Unnamed_0; 12943_2021_1419_MOESM19_ESM.xlsx-C10_KC-2-Gene
Caption: (Fig. S6A-B, Table S16). Despite complete clinical clearance, general decreases in inflammatory mediators (Tables S17-S**18**)  Additional file 19: Table S18
Genes (302): ACAA1, ACTB, ACTN1, AKR1B10, ALDH2, ALDH3A2, ANP32B, ANXA1, APOE, APOL1, APOL6, ARL6IP1, ARPC1B, ASF1B, ATP1A1, ATP5F1E, ATP5ME, ATP5MF, ATP5MK, BEX3, BNIPL, BST2, BTG1, C12orf75, C1QBP, CA2, CALML3, CALML5, CAPN2, CARHSP1, CBR1, CCL27, CCNB1, CCNB2, CCND1, CD47, CD74, CDC20, CDC25B, CDH3, CDHR1, CDK1, CDK6, CDKN1A, CENPF, CHP2, CITED2, CLDN1, CLDN4, CLEC2A, CMSS1, COX4I1, COX7C, COXFA4L2, CRIP1, CRIP2, CRYAB, CSNK2B, CST3, CTNNBIP1, CTSC, CYB5A, CYC1, CYP3A5, DAPL1, DBI, DDX21, DDX39A, DEGS1, DEGS2, DEK, DMKN, DNAJB1, DSC1, DSC2, DSG1, DSG3, DSP, DUSP1, DYNLL1, EEF1A1, EEF1B2, EEF1G, ELOVL4, ENO1, EPHB6, EPSTI1, EXPH5, FAM25A, FXYD5, GADD45B, GADD45G, GADD45GIP1, GALNT1, GAPDH, GATA3, GBP1, GJA1, GJB2, GOLGA4, GPNMB, GSTP1, H4C3, HERC6, HERPUD1, HEXIM1, HLA-B, HLA-C, HLA-F, HMGB1, HSP90AA1, HSPA1A, HSPA1B, HSPA2, HSPB1, ID1, ID2, ID3, ID4, IFI27, IFI44L, IFI6, IFIT1, IFIT3, IFITM1, IFITM3, IFRD1, IGFL1, IRS2, ISG15, ITM2B, JUN, JUP, KDM5B, KIF20A, KLC3, KLF5, KLK11, KRT1, KRT10, KRT14, KRT16, KRT17, KRT2, KRT5, KRT6A, KRT6B, KRT6C, KRTDAP, KTN1, LAMTOR4, LAP3, LDHA, LGALS3, LGALS3BP, LGALS7B, LRRFIP1, LSP1, LY6E, LY6G6C, LYPD3, MAFB, MCUB, MDFI, MESD, MGST2, MKI67, MRPS24, MT1E, MT2A, MX1, MYCBP2, MYO1B, MZT2B, NAA10, NACA, NCOA7, NDRG2, NDUFA1, NDUFA11, NDUFA13, NDUFAF8, NECTIN4, NEDD8, NINJ1, NME2, NPM1, NT5C, NUPR1, OAS2, OASL, PAFAH1B3, PDPN, PERP, PET100, PFDN5, PFN1, PHLDA2, PITHD1, PKM, PKP1, PLA2G4F, PLSCR1, PNRC1, POLR2L, PPDPF, PPM1G, PPP1R10, PPP1R16A, PRELID1, PSMB10, PSMB8, PSMB9, PSME2, PTGS1, PTK6, PTMA, PTTG1, PYCARD, PYGL, RAB25, RAB31, RAB5IF, RACK1, RANBP1, RBM17, RNASEK, ROMO1, RORA, RSAD2, RSRP1, S100A10, S100A2, S100A6, S100A7, S100A8, S100A9, SBSN, SCD, SDHD, SDR16C5, SERPINB1, SERPINB13, SERPINB3, SERPINB4, SFN, SH3YL1, SHISA5, SKP1, SLC25A6, SLC38A2, SLC7A1, SLIRP, SMDT1, SNRPF, SNX21, SPRR2A, SPSB3, STAT1, STOM, SUB1, TCN1, TECR, THEM5, TIMM8B, TK1, TMBIM4, TMEM254, TMEM45A, TMSB10, TNFAIP3, TNFRSF12A, TNFSF10, TNS4, TOMM40, TPI1, TPPP3, TPT1, TRAP1, TRAPPC6A, TSPAN3, TSPO, TUBA1A, TXNDC17, TXNIP, TYMP, UBB, UBE2C, UBE2L6, UBR4, UQCRC1, UQCRFS1, VSIG10L2, VSNL1, XAF1, YBX1, YWHAE, ZC2HC1A, ZFP36L1, ZNF385A, ZNF706, ZNF770

Column: 12943_2021_1419_MOESM19_ESM.xlsx-C11_KC-3-Unnamed_0; 12943_2021_1419_MOESM19_ESM.xlsx-C11_KC-3-Gene
Caption: (Fig. S6A-B, Table S16). Despite complete clinical clearance, general decreases in inflammatory mediators (Tables S17-S**18**)  Additional file 19: Table S18
Genes (196): ACTN1, ANXA2, APOL1, ARL2, ARL6IP1, ATP5F1E, ATP5ME, ATP5MF, ATP5MK, B2M, BIRC5, BOLA3, BRD2, BST2, BTF3, BTG1, C1QBP, C1R, CALD1, CBR1, CD47, CD74, CDC42EP1, CDKN1A, CDKN3, CFL1, CITED2, CLDN1, CMPK2, COL17A1, CRIP1, CRYAB, CSNK2B, CST3, CTSC, CXCL14, CYC1, DDIT4, DDX17, DMKN, DNAJA1, DNAJB1, DSC3, DSG1, DST, DUSP1, EEF1A1, EEF1B2, EEF1G, EEF2, EIF3E, EIF5A, ENO1, EPSTI1, EXPH5, FBXW7, FOS, FUS, GADD45B, GADD45GIP1, GAPDH, GBP2, GJB2, GPBP1, GPNMB, GSTP1, H4C3, HAS3, HERC6, HLA-B, HLA-C, HLA-DRA, HLA-F, HMGN1, HOPX, HSP90AA1, HSP90AB1, HSPA1A, HSPA1B, HSPB1, HSPH1, ID2, ID3, IER2, IFI27, IFI35, IFI44L, IFI6, IFIT1, IFIT3, IFITM1, IFITM3, IFRD1, IGFBP6, ISG15, ITM2A, ITM2B, JUN, JUNB, KLF5, KMT2E, KRT1, KRT10, KRT15, KRT16, KRT17, KRT6A, KRT6B, LAP3, LGALS3BP, LIMK2, LSP1, LUC7L3, LY6D, LY6E, MAFB, MCUB, MIF, MMP3, MT1E, MT2A, MX1, N4BP2L2, NCLN, NINJ1, NME2, NR4A1, NUPR1, PABPC1, PDPN, PET100, PFN1, PKMYT1, PLK2, PLSCR1, PNRC1, POSTN, PPDPF, PPM1G, PPP1R10, PPP1R15A, PRELID1, PSMB9, PSME1, PSME2, PTMA, PTTG1, RAMP1, RAN, RANBP1, RIOK3, RNASEK, RNF126, ROMO1, RSAD2, RSRP1, S100A10, S100A11, S100A2, S100A6, S100A7, S100A8, S100A9, SDHD, SERINC2, SERPINB13, SERPINB4, SFN, SHISA5, SLC2A1, SLC38A2, SLIRP, SMAD5, SNRPG, SPINT2, SPON2, SQSTM1, STMN1, SYT8, TAX1BP3, TFAP2C, TK1, TMEM45A, TMSB10, TNFSF10, TOB1, TPT1, TXNDC17, TXNIP, TYMP, UBB, UBC, UBE2L6, UBXN4, USP18, ZFP36L1

Column: 12943_2021_1419_MOESM19_ESM.xlsx-C12_DC-1-Unnamed_0; 12943_2021_1419_MOESM19_ESM.xlsx-C12_DC-1-Gene
Caption: (Fig. S6A-B, Table S16). Despite complete clinical clearance, general decreases in inflammatory mediators (Tables S17-S**18**)  Additional file 19: Table S18
Genes (579): ACAA1, ACADVL, ACAP2, ACOT7, ACOT9, ACTB, ACTR3, ADAM19, ADAR, ADGRE5, ADPRS, AGPAT2, AHNAK, AIF1, ALDOA, ALOX5, ANKRD22, ANKRD28, ANP32B, ANPEP, ANTKMT, ANXA1, ANXA11, ANXA2, ANXA4, ANXA5, AP2M1, APOBEC3A, APOL4, APOL6, ARF1, ARHGAP10, ARHGAP18, ARHGAP31, ARHGDIA, ARHGDIB, ARID5A, ARL4A, ARL6IP1, ARL6IP5, ARLN, ARPC2, ARPC3, ARPC5, ASAP1, ATOX1, ATP5F1E, ATP5ME, ATP5MF, ATP5MJ, ATP5MK, ATP6AP1, ATP6V0D1, ATP6V0E1, ATP6V1F, B2M, BAG3, BCAP31, BCKDK, BCL2A1, BID, BLVRA, BOLA3, BST2, BTF3, C12orf57, C1QA, C1QB, C1QBP, C1QC, CALHM6, CALM1, CALM3, CALML3, CALML5, CALR, CAMK1, CAP1, CAPG, CAPN2, CAPNS1, CAPZB, CCDC85B, CCDC88A, CCL13, CCL17, CCL3, CCL4, CCL4L2, CCND3, CCR1, CCSER2, CD36, CD40, CD47, CD53, CD55, CD58, CD63, CD68, CD69, CD74, CD83, CDC37, CEBPD, CFD, CFL1, CHCHD7, CHMP2A, CIITA, CISH, CKS2, CLEC4A, CLIC1, CLK1, CLTA, CMKLR1, CMTM6, CMTM7, CNDP2, COL17A1, COMMD4, COMT, COPE, COX16, COX17, COX5A, COX5B, COX6C, COX7A2, COX7C, CREG1, CRIP1, CSF1R, CSNK2B, CST3, CST7, CTSB, CTSC, CTSH, CTSS, CTSZ, CXCL10, CXCL14, CXCL16, CXCL8, CXCL9, CXCR4, CYBA, CYC1, CYRIB, DAPL1, DBI, DBNDD2, DCXR, DDIT4, DEK, DMKN, DNAJA1, DNAJB1, DNMT1, DRAP1, DSC3, DSG1, DSP, DST, DUSP1, DYNLT1, EEF1A1, EEF1B2, EEF1D, EEF1G, EEF2, EHD4, EIF1, EIF2AK1, EIF2AK2, EIF2AK4, EIF3L, EIF5, EIF5A, ELOB, EMP1, ENO1, ENPP2, EPSTI1, ERI1, ETS2, ETV3, EVL, F13A1, FAAP20, FBXO7, FCER1A, FGL2, FKBP1A, FKBP5, FLNA, FOS, FOSB, FPR1, FTH1, FXYD3, FYB1, G0S2, GADD45B, GADD45GIP1, GALM, GAPDH, GBP1, GBP2, GBP4, GBP5, GEM, GGT5, GLA, GLIPR2, GLRX, GLUL, GNA15, GNAI2, GNG10, GNG5, GPAT3, GPBP1, GRB2, GRINA, GRN, GSN, GSTK1, GSTO1, GTF3A, GTF3C6, GUK1, HAPLN3, HAVCR2, HCK, HERPUD1, HES1, HLA-A, HLA-B, HLA-C, HLA-DQA2, HLA-DQB1, HLA-DRB5, HLA-E, HLA-F, HMGA1, HMGN1, HRH2, HSP90AA1, HSP90AB1, HSPA1A, HSPA1B, HSPA6, HSPB1, HSPD1, HSPE1, HSPH1, HTT, IDS, IER2, IER3, IER5, IFI27, IFI27L2, IFI35, IFI44, IFI44L, IFI6, IFIH1, IFIT1, IFIT3, IFITM1, IFITM2, IFITM3, IGFBP7, IGSF6, IL15, IL1B, IL4I1, IL4R, IL7R, IQGAP1, IRF1, IRF7, ISG15, ISG20, ITGA4, ITGB2, ITM2B, JUN, JUNB, KCNK6, KDELR2, KLF5, KLF6, KRT1, KRT10, KRT14, KRT15, KRT2, KRT5, KRTDAP, LACTB, LAIR1, LAMTOR1, LAMTOR2, LAP3, LCP1, LCP2, LDHA, LGALS1, LGALS3BP, LGALS7, LGALS7B, LGALS9, LILRA6, LILRB4, LIMS1, LITAF, LMAN2, LMNA, LRRFIP1, LSM4, LTB, LY6D, LY6E, MACROH2A1, MARCHF1, MBOAT7, MCUB, MCUR1, MMP12, MOB3B, MORF4L1, MRC1, MRPL41, MRPL52, MSN, MT2A, MTCH1, MVP, MX1, MX2, MYL12A, MYL12B, MYL6, MZT2B, NAAA, NACA, NAGA, NCF2, NDFIP1, NDUFA1, NDUFA3, NDUFA6, NDUFB1, NDUFB2, NDUFB7, NDUFV2, NDUFV3, NECTIN2, NIBAN2, NICOL1, NKRF, NME2, NR4A1, NR4A2, NT5C, NUPR1, OAS2, OAS3, P2RY13, P4HB, PABPC1, PAK2, PAPSS2, PARP14, PARP9, PARVB, PDIA3, PDIA4, PDLIM2, PEA15, PEPD, PERP, PET100, PFKP, PFN1, PGAM1, PGD, PGK1, PGLS, PHACTR1, PILRA, PIM1, PKM, PLAAT4, PLAC8, PLEC, PLK2, PLXDC2, PNRC1, POLR1F, POMP, PPIB, PPM1G, PPP1CA, PPP1R10, PPP1R15A, PPP2R1A, PPT1, PRDX1, PRELID1, PRKCB, PRR13, PSAP, PSMA6, PSMB1, PSMB10, PSMB2, PSMB6, PSMB8, PSMB9, PSMD8, PSME1, PSME2, PTAFR, PTPN1, PTPN6, QSOX1, RAB31, RAB4A, RAB5IF, RAB7A, RACK1, RANBP1, RAPGEF1, RBM17, RGL1, RGS10, RGS19, RHOG, RNASEK, RNF126, RNF130, RNF181, RNF213, ROMO1, RPN1, RPN2, RRAGA, RRP7A, RSAD2, RSRP1, S100A10, S100A11, S100A14, S100A16, S100A2, S100A4, S100A6, S100A8, S100A9, SAMD9, SAMD9L, SBSN, SDF2L1, SDF4, SDHB, SEC61G, SELENOS, SEM1, SERF2, SERP1, SERPINA1, SERPINB1, SERPINB5, SERPING1, SFN, SH3BGRL3, SHISA5, SIPA1L1, SLAMF8, SLC25A6, SLC31A2, SLC38A2, SLCO2B1, SLIRP, SMARCB1, SMCHD1, SNRPG, SNX10, SNX17, SNX2, SNX3, SNX8, SP110, SPCS3, SPG21, SPI1, SPINT2, SPPL2A, SRSF5, SSB, ST8SIA4, STAT1, STAT2, STK17B, STMN1, SUCNR1, SYAP1, SYNGR2, TALDO1, TAMALIN, TAP1, TAPBP, TBC1D7, TBCB, TCN2, TGFB1, TGFBI, TGOLN2, THRAP3, TIMM8B, TINF2, TMBIM4, TMBIM6, TMED9, TMEM160, TMEM176A, TMEM176B, TMEM258, TMSB10, TNF, TNFAIP3, TNFSF10, TNFSF13B, TOB1, TPI1, TPM3, TPM4, TPT1, TRAPPC1, TRIM22, TRPV2, TSC22D3, TSPYL2, TUBA1A, TVP23A, TWF2, TXN, TYMP, UBA52, UBC, UBE2J1, UBE2L6, UBL5, UCP2, UQCR10, UQCRFS1, UQCRQ, USPL1, VAMP5, VDAC1, VIM, VOPP1, VSIR, WARS1, WDR1, XAF1, XBP1, YWHAB, YWHAH, ZC3H12A, ZDHHC24, ZFAND2A, ZFP36L1

Column: 12943_2021_1419_MOESM19_ESM.xlsx-C13_EC-2-Unnamed_0; 12943_2021_1419_MOESM19_ESM.xlsx-C13_EC-2-Gene
Caption: (Fig. S6A-B, Table S16). Despite complete clinical clearance, general decreases in inflammatory mediators (Tables S17-S**18**)  Additional file 19: Table S18
Genes (439): A2M, ACADVL, ACAP2, ADAM15, ADAR, ADIRF, ADRB2, AGRN, AIF1L, ALG3, ANXA1, ANXA11, AP1S2, AP2M1, APOE, APOL1, APOL3, APOL6, APP, AQP3, AREG, ARF5, ARL2, ARL6IP1, ARPC3, ASRGL1, ATF3, ATP1A1, ATP5F1E, ATP5ME, ATP5MK, B2M, BAG1, BCAP31, BMPR2, BST2, C1QBP, C1orf54, C5orf24, C8orf33, CALML3, CALML5, CALR, CAPNS1, CAPZA2, CAVIN3, CCDC50, CCDC85B, CCL14, CCL2, CCN2, CD44, CD47, CD63, CD74, CD81, CD83, CD93, CD99, CDH5, CDKN1A, CFH, CFLAR, CHMP5, CHORDC1, CIMAP1B, CITED2, CKS2, CLDN5, CLEC14A, CMIP, CMPK2, CNN3, CNP, COL15A1, COL17A1, COL18A1, COL4A1, COL4A2, COX7A1, CRIP1, CSNK2B, CST3, CTSA, CTSB, CTSL, CTSS, CXCL12, CXCL14, CYC1, CYYR1, DDX60L, DEDD, DEK, DEPP1, DHX58, DMKN, DNAJA1, DNAJB1, DOCK9, DSC3, DSG1, DSP, DTX3L, DUSP1, DYNLL1, ECE1, ECSCR, EDN1, EEF1A1, EEF1B2, EEF1G, EEF2, EIF2AK2, EIF3K, ELOB, EMD, ENG, EPAS1, EPN1, EPSTI1, ERP44, EVA1C, F8, FAAP20, FAM107A, FBN1, FCN3, FKBP1A, FLNB, FN1, FOS, FOSB, FOXN3, FTH1, FXYD3, GADD45B, GADD45GIP1, GBP1, GBP2, GBP4, GIMAP4, GJA4, GNAI2, GNG11, GNPTG, GRINA, GRN, GSTO1, GUK1, H2AZ1, H3-3B, HBEGF, HEG1, HELZ2, HERC2, HERC5, HERC6, HLA-A, HLA-B, HLA-C, HLA-DQA2, HLA-DRB5, HLA-E, HLA-F, HMGN1, HNRNPA2B1, HNRNPK, HOPX, HP1BP3, HSF1, HSP90AA1, HSP90AB1, HSPA1A, HSPA1B, HSPA8, HSPB1, HSPD1, HSPE1, HSPG2, HSPH1, HTATIP2, IER2, IER3, IER5, IFI27, IFI35, IFI44, IFI44L, IFI6, IFIH1, IFIT1, IFIT2, IFIT3, IFIT5, IFITM1, IFITM3, IGFBP3, IGFBP4, IGFBP7, IRF7, ISG15, ISG20, ITGB1, ITM2B, JAM2, JUN, JUNB, KDELR2, KLF5, KRT1, KRT10, KRT14, KRT15, KRT2, KRT5, KRTDAP, KTN1, LAMA5, LAMB1, LAP3, LGALS3BP, LGALS7, LGALS7B, LGALS9, LRRFIP1, LTBP1, LTBP3, LY6D, LY6E, MAFF, MALL, MAP1LC3A, MAP1LC3B, MCTP1, MCUB, MDK, METTL9, MMP2, MRPS24, MT2A, MTCH1, MX1, MX2, MYC, MYH9, MYL12A, MZT2B, NAA38, NAPA, NAPRT, NCOR1, NDFIP1, NDUFA1, NDUFA11, NDUFA13, NDUFA3, NDUFB1, NDUFC1, NECTIN2, NFIB, NGRN, NIPSNAP2, NME2, NMI, NNMT, NOL7, NPDC1, NR1D1, NR4A1, NR4A2, NSMCE4A, NT5E, NTAN1, NUDT14, OAS1, OAS2, OAS3, OASL, OCIAD2, OST4, PAFAH1B2, PAIP1, PALMD, PARP12, PARP14, PARP9, PARVB, PDIA3, PDLIM1, PDLIM4, PECAM1, PERP, PET100, PGAM1, PGLS, PHF11, PIGT, PIN4, PLAAT4, PLK2, PLOD1, PLPP1, PLSCR1, PNPLA2, PNRC1, PODXL, POLDIP2, PPIB, PPM1G, PPP1R10, PPP1R15A, PRCP, PRELID1, PREX1, PRSS23, PSMB1, PSMB8, PSMB9, PSME1, PSME2, PYURF, RAB4A, RACK1, RAMP2, RAMP3, RANBP1, RBCK1, RBM17, RCAN1, RCN1, RDX, RGCC, RGS16, RHOB, RIGI, RNASE1, RNASEK, RND1, RNF181, RNF213, ROMO1, RPN2, RRAGA, RSAD2, RSRP1, S100A14, S100A2, S100A6, S1PR1, SAMD9, SAMD9L, SAMHD1, SBSN, SDHD, SEC14L1, SEC62, SEM1, SERPINE2, SERPING1, SERTAD1, SFN, SH3GLB1, SHFL, SHISA5, SLC15A3, SLC25A39, SLC2A3, SLC6A6, SLCO2A1, SLFN5, SLIRP, SMARCB1, SMCHD1, SNRPG, SNX3, SOCS3, SON, SORBS2, SP100, SP110, SPAG9, SPARC, SPATS2L, SPINT2, SPPL2A, SRGN, SRP14, SRSF5, STAT1, STAT2, SULF1, SURF4, SYNPO, TAP1, TAP2, TAPBP, TCF4, TCN2, TGFBR2, THBD, THBS1, TIE1, TIMP1, TJP1, TLE5, TMBIM4, TMEM160, TMEM178A, TMEM219, TMEM258, TMEM88, TMSB10, TNFSF10, TPM4, TPT1, TRIM22, TSC22D1, TSPAN13, TSPAN3, TUSC3, TYMP, U2AF1, UBA7, UBE2L6, UBL5, UPF2, UQCRFS1, USP18, UTRN, VWF, WARS1, XAF1, YWHAB, ZDHHC24, ZFP36, ZFP36L1, ZNF580, ZNFX1
